Paper: PMC6373403
Source: Rummagene, which extracts columns of genes from supplementary tables. Genes are given as human symbols even where the study used another organism, and not in the table's order.

Column: 13353_2019_484_MOESM2_ESM.xlsx-Arkusz1-Unnamed_6
Caption: Genes found within top 1% of window-averaged FST values. (XLSX 61 kb)
Genes (420): CYBRD1, GPR149, THEM6, NPEPPS, AHDC1, LY6E, MAF1, SGCD, SYTL1, SHC1, LRRC59, LRRC24, SATB1, PLEKHB2, CATSPERQ, AATF, SMPDL3B, SLC50A1, TCF12, PLCB1, MUC1, DYNC1I2, CCND2, MGARP, PIP4K2B, FGF17, STAC2, TTC7A, JADE2, FGF19, EPN3, EPHA6, SCN4B, DNASE2B, DPPA2, BBS12, SPATC1, ZNF7, PDSS1, CDK2AP1, REEP4, SOSTDC1, COLEC12, OTUD4, MIEN1, SHARPIN, CCNY, XKR5, MFSD8, WDR97, ADAM15, OPLAH, PPP2CA, MCC, NEIL3, PARD3, DDX46, CALM1, PITPNM2, UBE2B, IL21, LIN9, EPCAM, FAM76A, THOC7, CD3G, MME, HHIP, ENTREP3, MPHOSPH9, LEFTY2, LARP1B, XTBD1, ASH1L, FBXO47, PKLR, ARHGEF3, SLC38A2, ELF2, KNTC1, FOXH1, CKS1B, VPS28, MLLT6, HIP1R, YWHAH, SACK1H, TMEM92, DOCK7, RPL19, KRTCAP2, HGH1, RIT1, GPR3, HSPA4L, UBLCP1, AFG2A, RFLNA, XYLT2, FBXL6, LASP1, ARHGAP12, ZNF705A, TMEM63A, TTC36, STARD3, CLK2, C9, TMEM25, RPL23, XPO7, ZPBP2, CDK12, CPSF1, TOB1, TIMD4, FGR, SCN2B, KCNK9, POLK, SPATA20, DGAT1, GPC6, FGF2, C8orf33, ARHGAP39, ERBB2, CDKL3, STX12, AGPAT5, AUTS2, LRRC72, FBXL20, KCNA3, PYGO2, CCDC62, TMEM222, SCRIB, ANGPTL3, LYNX1, IKZF3, GPAA1, SLC33A2, PMVK, FAM181B, PYCR2, POLR3D, FAM174B, ZNF596, MYCBPAP, MROH1, HHLA2, RPS6KC1, RSAD1, LENEP, FZD10, ABCE1, TRIM46, ISOC1, TONSL, ATP5MG, EME1, PUF60, SHISA3, ACSF2, SLC9A1, APBB1IP, WASF2, DUSP14, ERC2, SSR2, METTL8, FGF3, ZCCHC8, PHYHIP, PARP1, LRRC3C, CCN1, PGRMC2, CERT1, DCST2, DHX36, LTO1, DMTN, ARL5C, TASOR, LYPD2, CHRAC1, COL1A1, USP1, CRPPA, MEX3A, DAP3, JAML, MORC1, ANAPC10, MTRFR, ARHGAP23, TIGAR, ADGRB1, GFRA2, PRCP, PPP1R16A, LRRC46, DNAJC3, PIWIL2, CD3E, DPM3, RGMA, KIF5B, SYNRG, ARL6IP4, RNF145, FGF23, SLURP1, CCDC93, KMT2A, PBXIP1, SEC24A, MRPL10, TTLL7, DCST1, TLK1, ACBD3, TBKBP1, XKR8, LY6D, TBX21, TMPRSS4, CD53, CD3D, FHIP2B, DAB2, USP14, ZBTB7B, PLK4, INTU, TRAT1, ODF2L, MYZAP, ARID2, CCDC66, EIF1, GML, SAMD13, MPZL2, SOCS7, SFTPC, CLIP1, MED1, SRCIN1, RIMBP2, GON4L, NMUR2, FAM168B, MAP3K6, EPOP, ABCB9, ABI1, RPL8, RAB25, FLAD1, SLC25A31, PRMT8, ATP10B, THOC1, LGI3, TSNARE1, NUDT6, CLCA2, CENPF, EPC1, VDAC1, NAA15, ZNF16, LAMTOR2, CHD2, ANKRD40, CCND1, GRB7, GABRB2, MSH2, CCDC90B, SPMAP1, RSRC2, HSF1, PSCA, SLC27A6, CHAD, ADCK5, PARP11, SDE2, CD164L2, FBN2, SLC39A4, CAMLG, SGCA, SAR1B, PRKACB, TCAP, EFNA1, ROCK1, ABCC3, IFT57, DDAH1, FAT4, ATP8A1, MRPL45, CLCA4, CUL2, NUDT18, IL10RA, TCF7, ATG4C, ZFTRAF1, IL12B, LRIF1, DZIP1, NRBP2, SLC25A12, EXOSC4, BMP1, UBE4A, MTX1, GSDMB, UBQLN4, PARP10, NSUN6, SCX, OGFOD2, PPP1R8, ABHD18, WFIKKN2, RXFP4, COMMD5, HR, CWC25, AGO2, OSBPL7, KCNN3, CGNL1, RAB30, EYA3, CLCA1, EFNA4, SCAMP3, SLC52A1, PLXDC1, LY6K, FGF6, VSTM2A, HCN3, MPZL3, EFNA3, NCOR2, SYT11, RECQL4, PGAP3, CACNA1G, PCF11, ARHGEF2, PLA2G4A, LUC7L3, TRAPPC9, ACACA, DDX52, BOP1, SKP1, PLEC, DEFB4A, NEUROD2, AGA, SPRY1, PSMB3, GPT, SP2, ZNF664, SCRT1, CREM, THBS3, ARC, ZNHIT6, NPM2, CCDC92, LHX1, GBA1, CLDN10, SPAG11B, RPA2, GSDMA, GPM6A, UGGT2, GPR179, TADA2A, PIWIL1, MSTO1, MDFIC, CCDC166, NDUFC1, PPP1R1B, KIFC2, DCAF17, DNAH10, MIXL1, CYC1, KPNB1, ORMDL3, THEMIS2, KCNK12, LRRC14, SCAF11, ARHGEF26, DOK2, PTK2, HMGCR, MRPL27, SLC38A1, DDIAS, IFI6, MAPK15
